Paper: PMC11022358
Gene lists read by software from the paper's tables and supplementary files (Rummagene). Names were converted to human gene symbols, whatever the organism studied; row order is not kept.

Column: 12935_2024_3307_MOESM2_ESM.xlsx-Table_S1-Table_S1_Correlation_among_23_m6A_Regulators
Genes (23): METTL14, YTHDF3, METTL3, FTO, CBLL1, WTAP, YTHDF2, RBM15B, YTHDC1, YTHDC2, ZC3H13, ALKBH3, YTHDF1, RBM15, HNRNPA2B1, ALKBH5, ELAVL1, VIRMA, IGF2BP1, EIF3A, IGF2BP2, HNRNPC, IGF2BP3

Column: 12935_2024_3307_MOESM3_ESM.xlsx-Table_S3-Table_S3_Correlation_between_147_DEGs_and_glucose_metabolism; 12935_2024_3307_MOESM4_ESM.xlsx-Table_S4-Table_S4_Correlation_Between_147_DEGs_and_Immunescore; 12935_2024_3307_MOESM5_ESM.xlsx-differential_genes-DEGs_Between_m6A_clusterA_and_m6A_clusterB
Genes (144): PLEKHB1, CFHR5, XPNPEP2, CYP3A4, NPW, S100A14, CTNND2, THRSP, CYP2A6, HSD11B1, HSD17B13, UNC93A, DUSP9, PEG3, BEX2, IGF2, SAA1, CDCA7, GREM2, IGF2BP2, CYP1A1, PRAMEF10, PDE9A, UGT2B7, ACADL, WNK2, CDHR2, CYP2A7, SALL2, SLC16A9, DMKN, CXCL17, OCA2, CYP3A7, ISX, NPC1L1, FNDC5, DLK1, DYDC2, ACSM5, ANXA13, CYP8B1, ADH1B, MAPK13, TRIM17, CACNG4, MACROH2A2, SLC46A3, TTC36, PGC, CD24, GAL3ST1, HMGA2, GYS2, MMP11, UPK3A, SLC6A11, SLC1A1, PDX1, IGSF1, CYP2C8, SULT1C2, HPD, GPC3, TRIM71, PCK1, PRR15L, BCO2, B4GALNT2, TAT, ALDH3A1, MT2A, SPINK1, UGT1A5, EPCAM, PITX1, BHMT, PEG10, ARID3A, SLC29A4, SOAT2, VIL1, CTH, FRAS1, ENPP3, ETV4, PRAME, UGT1A4, SDS, MYBL2, ADH1C, AKR7A3, CYP1A2, ALDH1L1, HS6ST2, IGF2BP1, SLC10A1, TRIM50, PDZK1IP1, INAVA, GCK, FAM3B, ZIC5, UBXN10, GPC5, LRRC1, SALL4, DKK1, UGT2B15, C6, MT1X, MYH4, GLYAT, MSI1, MYRIP, AFP, FOXQ1, LOXL4, COL2A1, EVC2, EPS8L3, PNMA3, DQX1, GNAZ, S100P, UGT1A3, ADH4, WNK4, MFSD2A, NAT2, MFAP3L, PAGE4, SLC7A10, SAA2, SLC13A2, GNG4, AQP9, FER1L6, SLC28A1, MEP1A, SLC22A1, FXYD2, MCCD1, MDK

Column: 12935_2024_3307_MOESM5_ESM.xlsx-Univariate_COX_analysis-A_Total_of_50_Survival-Related_Genes_Were_Identified_by_Univariate_COX_Analysis
Genes (50): GNG4, AKR7A3, HMGA2, BHMT, SLC10A1, SLC29A4, SDS, ADH1B, CDHR2, INAVA, CFHR5, TTC36, PDX1, GNAZ, PEG10, HSD17B13, SLC28A1, GYS2, CYP2A6, CYP2C8, MYBL2, IGSF1, PRAME, TRIM71, FNDC5, ETV4, ZIC5, CTH, GLYAT, UGT2B15, THRSP, C6, SAA2, CYP3A4, ADH4, SALL2, ACSM5, TAT, TMED7, SLC46A3, LRRC1, GCK, EVC2, MEP1A, XPNPEP2, EPS8L3, B4GALNT2, ADH1C, CYP8B1, SLC22A1
